Paper: PMC10830572
Source: Rummagene, which extracts columns of genes from supplementary tables. Genes are given as human symbols even where the study used another organism, and not in the table's order.

Column: main.nxml-Table_5-Unnamed_0; main.nxml-Table_6-Unnamed_0; main.nxml-Table_7-Unnamed_0
Genes (10): ATP5PF F7 F5 F2 F9 F10 F3 F12 F8 F11
